Source: Rummagene, which extracts columns of genes from supplementary tables. Genes are given as human symbols even where the study used another organism, and not in the table's order.

Genes (14): CDKN2D, CENPV, EXOSC1, EXOSC10, EXOSC2, EXOSC6, EXOSC8, EXOSC9, MRPL28, PRDX6, PSMD8, TCEAL1, TMED3, TPPP3
Column: jiae617_supplementary_data.pdf-18-Name

Paper: PMC12128060
